Paper: PMC6820953
Gene lists read by software from the paper's tables and supplementary files (Rummagene). Names were converted to human gene symbols, whatever the organism studied; row order is not kept.

Column: 12864_2019_6100_MOESM3_ESM.xlsx-Table_S4-Unnamed_2; 12864_2019_6100_MOESM3_ESM.xlsx-Table_S4-Unnamed_12
Caption: < 0.6 was considered under-represented. The results are shown in Table 2, Additional file **3**  Additional file 3: Tables S3 and S4. RSCU patterns of the HEV coding sequences, sorted by ORF and by genotype. Detailed information on common vs uncommon preferred codons, ratio of common preferred codons and over- vs under-represented preferred codons in the HEV coding sequences
Genes (6): CLIC1, C6orf47, MSH5, PRB3, BAG6, GPANK1
